Source: Rummagene, which extracts columns of genes from supplementary tables. Genes are given as human symbols even where the study used another organism, and not in the table's order.

Genes (1675): A4GNT, AARS2, ABCB1, ABCC1, ABCC2, ABCC4, ABCG2, ABHD8, ABI1, ABO, ACAA2, ACE, ACKR1, ACKR2, ACKR4, ACO2, ACVR2A, ADA, ADAM10, ADAM17, ADAM23, ADAM33, ADAMTS1, ADAMTS9, ADAMTSL4, ADD1, ADGRE5, ADGRF4, ADH1B, ADH1C, ADH7, ADIPOQ, ADIPOR1, ADIPOR2, ADIRF, ADRM1, AFAP1L2, AFP, AGER, AGK, AGT, AGTR1, AGTR2, AHR, AICDA, AIF1, AIM2, AIMP1, AKAP11, AKAP12, AKR1B1, AKR1B10, AKT1, ALDH2, ALKBH2, ALKBH3, ALOX15, ALX4, AMACR, AMFR, ANGPT1, ANGPT2, ANGPTL4, ANKIB1, ANKRD30A, ANKRD40CL, ANLN, ANO1, ANO10, ANXA1, ANXA2, ANXA3, ANXA7, AOC1, AP3M1, APAF1, APBA2, APC, APCDD1, APEX1, APOA1, APOB, APOC1, APOC3, APOE, AQP1, AQP3, AQP4, AQP5, AR, ARG1, ARHGDIB, ARID1A, ARL6IP5, ARNT, ARPC1A, ARPC1B, ARV1, ASCL2, ASPH, ATAD1, ATE1, ATF4, ATM, ATOH1, ATP4A, ATP4B, ATP5MF, ATP6V0E2, AURKA, AURKAIP1, AURKC, AVPR1A, AXIN1, AZGP1, B2M, B3GALNT1, B3GAT1, B4GALNT1, B4GALNT2, BACH2, BAD, BAK1, BAMBI, BAX, BBC3, BCL2, BCL2L1, BCL2L10, BCL2L11, BCL2L12, BCL2L2, BCL6B, BCR, BDKRB1, BDKRB2, BDNF, BECN1, BEND5, BET1, BGN, BHLHE40, BID, BIRC2, BIRC5, BIRC7, BLCAP, BMI1, BMP2, BMP4, BMP7, BMPR2, BNIP3, BRAF, BRCA1, BRCA2, BRD7, BRINP3, BSCL2, BSG, BTF3, BTG2, BTG4, BTRC, BUB1B, BUD31, C1orf115, CA12, CA9, CACUL1, CACYBP, CADM1, CALR, CAMP, CAPZA1, CAPZA2, CARD10, CARD18, CASD1, CASP10, CASP14, CASP2, CASP3, CASP5, CASP6, CASP7, CASP8, CASP8AP2, CASP9, CAT, CAV1, CAVIN3, CBFB, CBL, CBS, CBX7, CCDC106, CCDC134, CCDC136, CCDC62, CCDC63, CCKBR, CCL17, CCL2, CCL20, CCL21, CCL22, CCL3, CCL5, CCL7, CCN1, CCN2, CCNA2, CCNB1, CCND1, CCND2, CCNE1, CCNG2, CCR2, CCR4, CCR5, CCR7, CD14, CD151, CD24, CD247, CD274, CD276, CD34, CD3G, CD40, CD40LG, CD44, CD70, CD74, CD80, CD81, CD82, CD9, CDA, CDC14A, CDC20, CDC42, CDC42SE2, CDC7, CDCA8, CDH1, CDH13, CDH17, CDH2, CDH26, CDH3, CDH9, CDK2AP1, CDK6, CDKL1, CDKN1A, CDKN1B, CDKN2A, CDKN2B, CDX1, CDX2, CEACAM1, CEACAM5, CEACAM6, CEMIP, CENPH, CEP162, CEP170B, CFI, CFLAR, CHCHD5, CHD1, CHD5, CHD8, CHEK1, CHEK2, CHFR, CHGA, CHRM3, CHRNA5, CIAPIN1, CIP2A, CKS2, CLDN1, CLDN10, CLDN11, CLDN14, CLDN15, CLDN17, CLDN18, CLDN2, CLDN23, CLDN3, CLDN4, CLDN6, CLDN7, CLDN9, CLIC1, CLOCK, CMA1, CNDP2, COBLL1, COL10A1, COL11A1, COL14A1, COL18A1, COL1A1, COL1A2, COMMD5, COMT, COMTD1, COP1, COPS8, CORO1C, CPSF4, CPXCR1, CREB1, CRH, CRIPTO, CRK, CRKL, CRP, CSF3, CSMD1, CSMD3, CSNK1D, CSNK1E, CST1, CST3, CT83, CTAG2, CTBP1, CTHRC1, CTLA4, CTNNA1, CTNNA2, CTNNB1, CTNNBIP1, CTNND1, CTSE, CTSF, CTSK, CTTN, CUL1, CX3CR1, CXCL1, CXCL10, CXCL12, CXCL2, CXCL5, CXCL8, CXCR1, CXCR2, CXCR4, CXXC4, CYBA, CYLD, CYP17A1, CYP19A1, CYP1A1, CYP1A2, CYP1B1, CYP26B1, CYP2A6, CYP2C19, CYP2C9, CYP2D6, CYP2E1, CYP3A4, CYP3A43, CYP51A1, DAB2IP, DACH1, DACT1, DAPK1, DAPK2, DAPK3, DCBLD2, DCC, DCLK1, DDC, DDX53, DDX6, DEFA1, DEFA3, DEFA6, DEFB1, DEFB4A, DEK, DEUP1, DGCR6L, DGKH, DHDH, DIABLO, DICER1, DIRAS3, DKK1, DKK3, DLC1, DLEC1, DLL4, DLX2, DMRTA1, DNAAF11, DNAH11, DNAH5, DNAJC15, DNMT1, DNMT3A, DNMT3B, DOCK3, DOK2, DPYD, DUSP1, DUSP23, DUSP5, DYNC1I1, DYNC1I2, E2F1, E2F5, EBAG9, EBF3, EBPL, ECE1, ECRG4, EDNRB, EEF1E1, EFNA1, EFNB1, EFNB2, EGF, EGFL8, EGFLAM, EGFR, EGLN3, EGR1, EGR2, EGR3, EIF1, EIF2AK1, EIF4E, EIF4EBP1, ELAPOR1, ELAVL1, ELF3, ELOC, EMX2, ENDOG, ENG, ENO1, ENO3, ENPP2, EP300, EPAS1, EPCAM, EPHA2, EPHA4, EPHA7, EPHB2, EPHB4, EPHX1, EPM2AIP1, ERAP2, ERAS, ERBB2, ERBB3, ERCC1, ERCC2, ERCC4, ERCC5, ERCC6, EREG, ERO1A, ESM1, ESPNL, ESR1, ESR2, ETFRF1, ETS1, ETV1, EXO1, EZH2, EZR, F10, F2, F2R, F2RL1, F2RL3, F3, F5, FABP3, FADD, FAHD2B, FAM111B, FAM133B, FAM162A, FAM174A, FAM24B, FAP, FAR2, FAS, FASLG, FAT3, FBLN1, FBP2, FBXL5, FBXO5, FBXW7, FCGR2A, FCGR3A, FDFT1, FERMT2, FEZF1, FGF2, FGF7, FGFR1, FGFR2, FGFR4, FHIT, FHL1, FKBP10, FLCN, FLG, FLNA, FLOT2, FLT1, FLT3LG, FLT4, FMO1, FN1, FNBP1, FOLH1, FOLR1, FOS, FOXC2, FOXD3, FOXM1, FOXO1, FOXO4, FOXP3, FOXQ1, FPR1, FRZB, FSCN1, FUT3, FUT4, FUT5, FUT6, FUZ, FXYD3, FXYD5, FZD2, FZD5, G6PD, GAD2, GADD45G, GAGE12G, GAGE5, GALNT12, GALNT5, GAMT, GAS1, GAST, GATA3, GATA4, GATA5, GATA6, GATAD1, GATM, GDAP1, GDF15, GFRA3, GHRL, GHSR, GIPR, GJA1, GJA4, GJB1, GJB2, GJB6, GKN1, GKN2, GLI1, GLI2, GLI3, GLO1, GLRX, GLUD1, GMDS, GNA14, GNAO1, GNAS, GNB3, GNGT1, GNL3, GNPDA2, GOLM1, GOLPH3, GORASP2, GOT1L1, GPR34, GPRC5A, GPX1, GPX3, GRB2, GRIN2B, GRN, GSDME, GSK3A, GSK3B, GSPT1, GSTA1, GSTM1, GSTM3, GSTO2, GSTP1, GSTT1, GTF2A1, GTSF1, GUCA2A, HAVCR1, HAVCR2, HBEGF, HDAC1, HDAC10, HDAC2, HDAC3, HDAC6, HDGF, HEPACAM2, HFE, HGF, HIC1, HIF1A, HINT1, HIVEP1, HLA-A, HLA-B, HLA-C, HLA-DQA1, HLA-DQB1, HLA-DRB1, HLA-F, HLA-G, HLTF, HMGA1, HMGA2, HMGB1, HMGB3, HMMR, HMOX1, HNF4A, HNRNPA2B1, HOMER2, HOPX, HOXA10, HOXA13, HOXC6, HOXD10, HPGD, HPSE, HPSE2, HRAS, HRH4, HRK, HRNR, HSCB, HSD17B1, HSD17B2, HSD17B4, HSP90AA1, HSPA13, HSPA1A, HSPA1B, HSPA1L, HSPA2, HSPA4, HSPA5, HSPA9, HSPB1, HSPB8, HTATIP2, HTRA1, HTRA2, HYLS1, ICAM1, ICOSLG, ID1, ID3, IDO1, IFIT1, IFITM1, IFNA1, IFNG, IFNGR1, IFNGR2, IGF1, IGF1R, IGF2, IGF2BP3, IGF2R, IGFBP1, IGFBP3, IGFBP7, IGK, IGSF11, IGSF9B, IHH, IL10, IL11, IL12A, IL12B, IL13, IL16, IL17A, IL17F, IL18, IL1A, IL1B, IL1R1, IL1RN, IL2, IL22, IL23R, IL24, IL26, IL32, IL4, IL4R, IL5, IL6, IL6ST, IL7, IL7R, ILK, ING1, ING2, ING4, INHA, INHBA, INS, INSIG1, INSL3, INSL6, IQGAP1, IQGAP2, IQUB, IRAK1, IRAK3, IRF1, IRGM, IRS1, IRS2, IRX1, ITGA1, ITGA2, ITGA5, ITGA6, ITGAV, ITGB1, ITGB1BP1, ITGB3, ITGB4, ITGB5, ITGB6, ITLN1, ITPR3, JAK1, JAK2, JPH1, JUN, JUP, KASH5, KAT7, KAT8, KBTBD11, KCMF1, KCNA4, KCNA5, KCNE2, KCNH1, KCNH2, KCNS3, KCTD16, KDM4A, KDM4B, KDR, KIF20A, KIF2C, KISS1, KIT, KL, KLF12, KLF17, KLF4, KLF6, KLF8, KLK10, KLK11, KLK12, KLK13, KLK6, KLRK1, KMT2C, KPNA2, KRABD3, KRAS, KRIT1, KRT16, KRT17, KRT18, KRT19, KRT20, L1CAM, L1TD1, LAMA3, LAMC2, LAPTM4B, LARP4B, LARP7, LATS2, LCN15, LDHA, LDHB, LEFTY1, LEP, LEPR, LGALS1, LGALS2, LGALS3, LGALS3BP, LGALS7, LGALS7B, LGALS9, LGR5, LIMK1, LIMS1, LIMS2, LIPF, LIPG, LMAN1, LMX1A, LOX, LPL, LRFN2, LRP1B, LRPPRC, LRRC3B, LRRTM1, LTA, LTBP1, LTO1, LXN, LY96, LYZ, MACC1, MACROD1, MAD1L1, MAD2L1, MAGEA1, MAGEA10, MAGEA12, MAGEA3, MAGEA4, MAGEB2, MAGEC2, MAL, MALT1, MAP1LC3A, MAP2K1, MAP2K2, MAP2K4, MAP3K11, MAP3K5, MAP3K8, MAPK1, MAPK14, MAPK15, MAPK3, MAPK8, MAPRE3, MAPT, MBD4, MBD6, MBL2, MCHR2, MCL1, MCM2, MDK, MDM2, MET, MFHAS1, MFSD2A, MGAT4A, MGAT5, MGMT, MIA, MICA, MICB, MIEN1, MIF, MINAR1, MIPOL1, MISP, MKI67, MKRN1, MKRN3, MLH1, MLST8, MME, MMP1, MMP10, MMP11, MMP12, MMP13, MMP14, MMP2, MMP21, MMP28, MMP3, MMP7, MMP8, MMP9, MOK, MOS, MPO, MRE11, MRPS10, MRPS17, MRPS28, MRS2, MSH2, MSH6, MSI1, MSI2, MSLN, MST1R, MSTN, MT-CO3, MT-ND1, MT-ND2, MT-ND5, MT2A, MTA1, MTA2, MTDH, MTERF1, MTHFD1, MTHFR, MTM1, MTMR3, MTMR9, MTOR, MTR, MTRR, MTSS1, MTUS1, MTX3, MUC1, MUC16, MUC17, MUC2, MUC4, MUC5AC, MUC6, MUS81, MUTYH, MVP, MYC, MYCL, MYCT1, MYD88, MYEOV, MYH1, MYH9, MYLK, MYLK2, MYO1A, MYO5B, MYT1L, MZB1, NAIF1, NANOG, NAT1, NAT2, NBN, NDC80, NDRG1, NDRG2, NDUFA13, NDUFS4, NEDD1, NEDD4, NEDD4L, NEDD9, NEIL1, NEIL2, NELFB, NET1, NEU4, NF1, NFE2L2, NFKB1, NFKBIA, NGFR, NHERF1, NLRP3, NME1, NOC3L, NOD1, NOD2, NOP53, NOS2, NOS3, NOTCH1, NOTCH2, NOXO1, NPC1L1, NPM1, NPM2, NQO1, NQO2, NR0B2, NR4A1, NR4A2, NR5A2, NRDC, NRP2, NSD2, NSMCE4A, NTHL1, NTN1, NTRK2, NUCLEOLIN, NUF2, NUFIP2, NUGGC, OCLN, OGG1, OLAH, OLFM4, OPCML, OR11L1, OR2T4, OR51E1, OR52B4, OR52N5, OR5H1, OR6N2, OR7C1, OSBPL3, OSR1, OXT, P4HA1, PAGE4, PAK1, PAK2, PAK4, PAK5, PALB2, PARK7, PARP1, PARP14, PARP4, PARP6, PAX5, PAX6, PBLD, PC, PCBP2, PCDH10, PCDH17, PCDH8, PCGF2, PCNA, PDAP1, PDCD4, PDCD5, PDCD6, PDE1A, PDE3B, PDGFB, PDGFRA, PDGFRB, PDHA2, PDIA3, PDK1, PDLIM7, PDS5B, PDSS2, PDX1, PEBP1, PER1, PER2, PEX1, PFKFB3, PFKFB4, PGA3, PGAP3, PGBD1, PGC, PHACTR4, PHB1, PHF10, PHLPP1, PIAS1, PIEZO1, PIGR, PIK3CA, PIK3CG, PIK3R1, PIK3R3, PIM1, PINX1, PIP5KL1, PITX1, PIWIL1, PKD1, PKD2, PKLR, PKP3, PLA2G12B, PLA2G2A, PLA2G4A, PLAU, PLAUR, PLCD1, PLCE1, PLCG1, PLCG2, PLCL1, PLEC, PLK1, PLXNA1, PML, PNKD, POLB, POLR1H, PON2, PON3, POPDC1, POPDC3, POSTN, POT1, POTED, POU2F1, POU5F1, PPA1, PPARD, PPARG, PPIC, PPIE, PPM1D, PPME1, PPP1R13L, PPP1R14D, PPP1R1B, PPP1R9A, PPP2R5E, PRAG1, PRAME, PRDM2, PRDX2, PRDX6, PREX2, PRKAA1, PRKCA, PRKCH, PRKCI, PRKD1, PRKD2, PRKDC, PRKG2, PRKN, PRMT5, PRMT6, PRNP, PROM1, PROSER2, PROZ, PRR11, PRR13, PRR19, PRRC1, PRXL2A, PSCA, PSENEN, PSMD10, PSME2, PTBP3, PTCD1, PTCH1, PTEN, PTGDR, PTGDR2, PTGER2, PTGER4, PTGR2, PTGS1, PTGS2, PTK2, PTN, PTP4A3, PTPN1, PTPN11, PTPN13, PTPRA, PTPRCAP, PTPRG, PTPRO, PTPRT, PTPRZ1, PXDNL, PXN, PYCARD, RAB23, RAC1, RACK1, RAD50, RAD51, RAPGEF1, RARB, RARG, RARRES1, RARRES2, RASAL1, RASGRF1, RASSF1, RASSF10, RASSF2, RASSF6, RB1, RBIS, RBM27, RBM43, RBM45, RBM6, RBP2, RBPJ, RDX, RECK, RECQL4, REEP5, REG1A, REG4, RELA, RET, RETNLB, RFC3, RGS12, RGS5, RHO, RHOA, RHOB, RHOBTB2, RHOC, RIC3, RIMBP2, RIMS2, RIN1, RIOX2, RNASE1, RND3, RNF180, RNF43, RNH1, ROBO1, ROBO2, ROCK1, RORC, RPL11, RPL15, RPL22, RPL23, RPL6, RPL7, RPRM, RPS12, RPS13, RPS27, RPS6KB2, RPSA, RPTOR, RRAS2, RRM1, RRM2, RTKN, RUNX1, RUNX3, RXRA, S100A11, S100A2, S100A4, S100A6, S100A8, S100A9, S100P, SALL4, SAMD9, SAPCD2, SAT1, SATB1, SCAF1, SCAF4, SCGB3A1, SCN11A, SCRN1, SCUBE1, SDC1, SDHB, SDHC, SDHD, SDK1, SEC11A, SEC31A, SEC61G, SEC63, SELE, SELENBP1, SELENOS, SELL, SEMA3B, SEMA4C, SEMA5A, SEMA6D, SERP2, SERPINA1, SERPINA10, SERPINB5, SERPINE1, SERPINH1, SETD1B, SFMBT1, SFN, SFRP1, SFRP2, SFRP5, SGCE, SGO1, SGO2, SH3GLB1, SHBG, SHH, SHMT1, SIAH1, SIRT1, SIRT3, SIX1, SKI, SLC12A2, SLC15A1, SLC16A3, SLC16A4, SLC16A9, SLC18A2, SLC19A1, SLC19A3, SLC22A5, SLC23A1, SLC23A2, SLC25A13, SLC2A1, SLC2A10, SLC35F5, SLC38A1, SLC4A1, SLC4A11, SLC4A2, SLC5A6, SLC6A8, SLC7A5, SLIT2, SLPI, SMAD2, SMAD3, SMAD4, SMAD7, SMAP1, SMARCC2, SMC2, SMO, SMOX, SMPD1, SNAI1, SNAI2, SNCA, SNTA1, SNTB1, SNX25, SOCS1, SOCS3, SOCS4, SOCS6, SOD1, SOD2, SOHLH2, SOSTDC1, SOX11, SOX17, SOX18, SOX2, SOX21, SOX4, SOX7, SOX9, SP1, SP2, SP4, SPACA1, SPAG16, SPARC, SPARCL1, SPART, SPDYC, SPHK1, SPINK1, SPINT2, SPP1, SPTA1, SRC, SRCAP, SRI, SRPX2, SSH1, SSH2, SST, SSTR1, SSTR2, SSTR3, ST3GAL1, ST3GAL4, ST3GAL6, ST6GAL1, ST6GALNAC1, STARD3, STAT1, STAT3, STC1, STC2, STK11, STK31, STMN1, STMN2, STOML2, STRAP, STUB1, SUGT1, SULF1, SULT1A1, SUMO1, SUN1, SUPT3H, SUV39H1, SYNE1, SYNGR1, SYNJ2, SYT1, TAC1, TACC1, TBC1D23, TBX21, TCEA3, TCEAL7, TCF4, TCF7L2, TCN2, TEAD2, TEK, TERF1, TERF2, TERT, TES, TET1, TFAM, TFAP2A, TFF1, TFF2, TFF3, TFPI2, TGFA, TGFB1, TGFB3, TGFBR1, TGFBR2, TH, THBS1, THRB, THSD7A, THSD7B, THY1, TIAM1, TIGD5, TIMD4, TIMP1, TIMP2, TIMP3, TINF2, TKTL1, TLDC2, TLR2, TLR4, TLR5, TLR9, TMBIM4, TMEFF2, TMEM140, TMEM8B, TMEM97, TMPRSS2, TMPRSS4, TMSB4X, TNF, TNFAIP2, TNFAIP8, TNFRSF10A, TNFRSF10B, TNFRSF12A, TNFRSF14, TNFRSF1A, TNFRSF6B, TNFSF10, TNFSF11, TNK2, TNKS, TNKS2, TNS4, TOB1, TOMM20, TOP2A, TOP2B, TOR4A, TOX3, TOX4, TP53, TP53BP1, TP53BP2, TP53I11, TP53INP1, TP63, TP73, TPD52L1, TPST1, TRAK1, TRAPPC8, TRIB3, TRIM28, TRIM29, TRIM31, TRNT1, TRPC6, TRPM7, TRRAP, TSPYL5, TTC14, TTK, TTN, TUBB2A, TUBB3, TUSC1, TWIST1, TXN, TXNDC5, TXNIP, TXNL1, TXNRD2, TYMP, TYMS, UBD, UBR5, UCHL1, UCN, UGT1A1, UGT1A7, UMPS, UPF3A, URGCP, USO1, UVRAG, VANGL1, VANGL2, VASH1, VASH2, VASP, VAV3, VCAM1, VCAN, VCL, VEGFA, VEGFC, VEGFD, VEZT, VGLL4, VIM, VLDLR, VPS13A, VPS35, VPS50, VSIG1, VTCN1, VWA8, VWCE, WASF2, WASF3, WDR62, WNT1, WNT2, WNT2B, WNT5A, WNT8B, WNT9A, WWOX, XAF1, XDH, XIRP2, XPA, XPC, XRCC1, XRCC2, XRCC3, XRCC4, XRCC5, XRCC6, YAP1, YBX1, YBX3, YEATS4, YES1, YWHAB, YWHAE, YWHAZ, YY1, ZBTB20, ZEB1, ZEB2, ZFHX3, ZFP3, ZFP82, ZFX, ZIC1, ZIC4, ZKSCAN1, ZMPSTE24, ZMYM4, ZMYND10, ZNF134, ZNF160, ZNF202, ZNF211, ZNF217, ZNF256, ZNF274, ZNF329, ZNF331, ZNF419, ZNF433, ZNF480, ZNF518B, ZNF529, ZNF544, ZNF559, ZNF570, ZNF583, ZNF615, ZNF671, ZNF703, ZNF75A, ZNF773, ZNF789, ZNF816, ZNF83, ZNF831, ZNF845, ZNRF3, ZSCAN25
Column: oncotarget-07-33983-s002.xls-Sheet1-Symbol
Caption: in this database, and we conducted functional annotation and gene prioritization of these genes (**Table S1**)

Genes (1646): A4GNT, AARS2, ABCC1, ABCC2, ABCC4, ABCG2, ABHD8, ABI1, ABO, ACAA2, ACE, ACKR1, ACKR2, ACKR4, ACO2, ACVR2A, ADA, ADAM10, ADAM17, ADAM23, ADAM33, ADAMTS1, ADAMTS9, ADAMTSL4, ADD1, ADGRE5, ADGRF4, ADH1B, ADH1C, ADH7, ADIPOQ, ADIPOR1, ADIPOR2, ADIRF, ADRM1, AFAP1L2, AFP, AGER, AGK, AGT, AGTR1, AGTR2, AHR, AICDA, AIF1, AIM2, AIMP1, AKAP11, AKAP12, AKR1B1, AKR1B10, AKT1, ALDH2, ALKBH2, ALKBH3, ALOX15, ALX4, AMACR, AMFR, ANGPT1, ANGPT2, ANGPTL4, ANKIB1, ANKRD30A, ANKRD40CL, ANLN, ANO1, ANO10, ANXA1, ANXA2, ANXA3, ANXA7, AOC1, AP3M1, APAF1, APBA2, APC, APCDD1, APEX1, APOA1, APOB, APOC1, APOC3, APOE, AQP1, AQP3, AQP4, AQP5, AR, ARG1, ARHGDIB, ARID1A, ARL6IP5, ARNT, ARPC1A, ARPC1B, ARV1, ASCL2, ASPH, ATAD1, ATE1, ATF4, ATM, ATOH1, ATP4A, ATP4B, ATP5MF, ATP6V0E2, AURKA, AURKAIP1, AURKC, AVPR1A, AXIN1, AZGP1, B2M, B3GALNT1, B3GAT1, B4GALNT1, B4GALNT2, BACH2, BAD, BAK1, BAMBI, BAX, BBC3, BCL2, BCL2L1, BCL2L10, BCL2L11, BCL2L12, BCL2L2, BCL6B, BCR, BDKRB1, BDKRB2, BDNF, BECN1, BEND5, BET1, BGN, BHLHE40, BID, BIRC2, BIRC7, BLCAP, BMI1, BMP2, BMP4, BMP7, BMPR2, BNIP3, BRAF, BRCA1, BRCA2, BRD7, BRINP3, BSCL2, BSG, BTF3, BTG2, BTG4, BTRC, BUB1B, BUD31, C1orf115, CA12, CA9, CACUL1, CACYBP, CADM1, CALR, CAMP, CAPZA1, CAPZA2, CARD10, CARD18, CASD1, CASP10, CASP14, CASP2, CASP3, CASP5, CASP6, CASP7, CASP8, CASP8AP2, CASP9, CAT, CAV1, CAVIN3, CBFB, CBL, CBS, CBX7, CCDC106, CCDC134, CCDC136, CCDC62, CCDC63, CCKBR, CCL17, CCL2, CCL20, CCL21, CCL22, CCL3, CCL5, CCL7, CCN1, CCN2, CCNA2, CCNB1, CCND1, CCND2, CCNE1, CCNG2, CCR2, CCR4, CCR5, CCR7, CD14, CD151, CD24, CD247, CD274, CD276, CD34, CD3G, CD40, CD40LG, CD44, CD70, CD74, CD80, CD81, CD82, CD9, CDA, CDC14A, CDC20, CDC42, CDC42SE2, CDC7, CDCA8, CDH13, CDH17, CDH2, CDH26, CDH3, CDH9, CDK2AP1, CDK6, CDKL1, CDKN1A, CDKN1B, CDKN2A, CDKN2B, CDX1, CDX2, CEACAM1, CEACAM5, CEACAM6, CEMIP, CENPH, CEP162, CEP170B, CFI, CFLAR, CHCHD5, CHD1, CHD5, CHD8, CHEK1, CHEK2, CHFR, CHGA, CHRM3, CHRNA5, CIAPIN1, CIP2A, CKS2, CLDN1, CLDN10, CLDN11, CLDN14, CLDN15, CLDN17, CLDN18, CLDN2, CLDN23, CLDN3, CLDN4, CLDN6, CLDN7, CLDN9, CLIC1, CLOCK, CMA1, CNDP2, COBLL1, COL10A1, COL11A1, COL14A1, COL18A1, COL1A1, COL1A2, COMMD5, COMT, COMTD1, COP1, COPS8, CORO1C, CPSF4, CPXCR1, CREB1, CRH, CRIPTO, CRK, CRKL, CRP, CSF3, CSMD1, CSMD3, CSNK1D, CSNK1E, CST1, CST3, CT83, CTAG2, CTBP1, CTHRC1, CTLA4, CTNNA1, CTNNA2, CTNNB1, CTNNBIP1, CTNND1, CTSE, CTSF, CTSK, CTTN, CUL1, CX3CR1, CXCL1, CXCL10, CXCL12, CXCL2, CXCL5, CXCR1, CXCR2, CXCR4, CXXC4, CYBA, CYLD, CYP17A1, CYP19A1, CYP1A1, CYP1A2, CYP1B1, CYP26B1, CYP2A6, CYP2C19, CYP2C9, CYP2D6, CYP3A4, CYP3A43, CYP51A1, DAB2IP, DACH1, DACT1, DAPK1, DAPK2, DAPK3, DCBLD2, DCC, DCLK1, DDC, DDX53, DDX6, DEFA1, DEFA3, DEFA6, DEFB1, DEFB4A, DEK, DEUP1, DGCR6L, DGKH, DHDH, DIABLO, DICER1, DIRAS3, DKK1, DKK3, DLC1, DLEC1, DLL4, DLX2, DMRTA1, DNAAF11, DNAH11, DNAH5, DNAJC15, DNMT1, DNMT3A, DNMT3B, DOCK3, DOK2, DPYD, DUSP1, DUSP23, DUSP5, DYNC1I1, DYNC1I2, E2F1, E2F5, EBAG9, EBF3, EBPL, ECE1, ECRG4, EDNRB, EEF1E1, EFNA1, EFNB1, EFNB2, EGF, EGFL8, EGFLAM, EGLN3, EGR1, EGR2, EGR3, EIF1, EIF2AK1, EIF4E, EIF4EBP1, ELAPOR1, ELAVL1, ELF3, ELOC, EMX2, ENDOG, ENG, ENO1, ENO3, ENPP2, EP300, EPAS1, EPCAM, EPHA2, EPHA4, EPHA7, EPHB2, EPHB4, EPHX1, EPM2AIP1, ERAP2, ERAS, ERBB3, ERCC1, ERCC4, ERCC5, ERCC6, EREG, ERO1A, ESM1, ESPNL, ESR1, ESR2, ETFRF1, ETS1, ETV1, EXO1, EZH2, EZR, F10, F2, F2R, F2RL1, F2RL3, F3, F5, FABP3, FADD, FAHD2B, FAM111B, FAM133B, FAM162A, FAM174A, FAM24B, FAP, FAR2, FAS, FASLG, FAT3, FBLN1, FBP2, FBXL5, FBXO5, FBXW7, FCGR2A, FCGR3A, FDFT1, FERMT2, FEZF1, FGF2, FGF7, FGFR1, FGFR2, FGFR4, FHIT, FHL1, FKBP10, FLCN, FLG, FLNA, FLOT2, FLT1, FLT3LG, FLT4, FMO1, FN1, FNBP1, FOLH1, FOLR1, FOS, FOXC2, FOXD3, FOXM1, FOXO1, FOXO4, FOXP3, FOXQ1, FPR1, FRZB, FSCN1, FUT3, FUT4, FUT5, FUT6, FUZ, FXYD3, FXYD5, FZD2, FZD5, G6PD, GAD2, GADD45G, GAGE12G, GAGE5, GALNT12, GALNT5, GAMT, GAS1, GAST, GATA3, GATA4, GATA5, GATA6, GATAD1, GATM, GDAP1, GDF15, GFRA3, GHRL, GHSR, GIPR, GJA1, GJA4, GJB1, GJB2, GJB6, GKN1, GKN2, GLI1, GLI2, GLI3, GLO1, GLRX, GLUD1, GMDS, GNA14, GNAO1, GNAS, GNB3, GNGT1, GNL3, GNPDA2, GOLM1, GOLPH3, GORASP2, GOT1L1, GPR34, GPRC5A, GPX1, GPX3, GRB2, GRIN2B, GRN, GSDME, GSK3A, GSK3B, GSPT1, GSTA1, GSTM3, GSTO2, GTF2A1, GTSF1, GUCA2A, HAVCR1, HAVCR2, HBEGF, HDAC1, HDAC10, HDAC2, HDAC3, HDAC6, HDGF, HEPACAM2, HFE, HGF, HIC1, HINT1, HIVEP1, HLA-A, HLA-B, HLA-C, HLA-DQA1, HLA-DQB1, HLA-DRB1, HLA-F, HLA-G, HLTF, HMGA1, HMGA2, HMGB1, HMGB3, HMMR, HMOX1, HNF4A, HNRNPA2B1, HOMER2, HOPX, HOXA10, HOXA13, HOXC6, HOXD10, HPGD, HPSE, HPSE2, HRAS, HRH4, HRK, HRNR, HSCB, HSD17B1, HSD17B2, HSD17B4, HSP90AA1, HSPA13, HSPA1A, HSPA1B, HSPA1L, HSPA2, HSPA4, HSPA5, HSPA9, HSPB1, HSPB8, HTATIP2, HTRA1, HTRA2, HYLS1, ICAM1, ICOSLG, ID1, ID3, IDO1, IFIT1, IFITM1, IFNA1, IFNG, IFNGR1, IFNGR2, IGF1, IGF1R, IGF2, IGF2BP3, IGF2R, IGFBP1, IGFBP3, IGFBP7, IGK, IGSF11, IGSF9B, IHH, IL11, IL12A, IL12B, IL13, IL16, IL17A, IL17F, IL18, IL1A, IL1R1, IL2, IL22, IL23R, IL24, IL26, IL32, IL4, IL4R, IL5, IL6, IL6ST, IL7, IL7R, ILK, ING1, ING2, ING4, INHA, INHBA, INS, INSIG1, INSL3, INSL6, IQGAP1, IQGAP2, IQUB, IRAK1, IRAK3, IRF1, IRGM, IRS1, IRS2, IRX1, ITGA1, ITGA2, ITGA5, ITGA6, ITGAV, ITGB1, ITGB1BP1, ITGB3, ITGB4, ITGB5, ITGB6, ITLN1, ITPR3, JAK1, JAK2, JPH1, JUN, JUP, KASH5, KAT7, KAT8, KBTBD11, KCMF1, KCNA4, KCNA5, KCNE2, KCNH1, KCNH2, KCNS3, KCTD16, KDM4A, KDM4B, KDR, KIF20A, KIF2C, KISS1, KIT, KL, KLF12, KLF17, KLF4, KLF6, KLF8, KLK10, KLK11, KLK12, KLK13, KLK6, KLRK1, KMT2C, KPNA2, KRABD3, KRAS, KRIT1, KRT16, KRT17, KRT18, KRT19, KRT20, L1CAM, L1TD1, LAMA3, LAMC2, LAPTM4B, LARP4B, LARP7, LATS2, LCN15, LDHA, LDHB, LEFTY1, LEP, LEPR, LGALS1, LGALS2, LGALS3, LGALS3BP, LGALS7, LGALS7B, LGALS9, LGR5, LIMK1, LIMS1, LIMS2, LIPF, LIPG, LMAN1, LMX1A, LOX, LPL, LRFN2, LRP1B, LRPPRC, LRRC3B, LRRTM1, LTA, LTBP1, LTO1, LXN, LY96, LYZ, MACC1, MACROD1, MAD1L1, MAD2L1, MAGEA1, MAGEA10, MAGEA12, MAGEA3, MAGEA4, MAGEB2, MAGEC2, MAL, MALT1, MAP1LC3A, MAP2K1, MAP2K2, MAP2K4, MAP3K11, MAP3K5, MAP3K8, MAPK1, MAPK14, MAPK15, MAPK3, MAPK8, MAPRE3, MAPT, MBD4, MBD6, MBL2, MCHR2, MCL1, MCM2, MDK, MDM2, MFHAS1, MFSD2A, MGAT4A, MGAT5, MGMT, MIA, MICA, MICB, MIEN1, MIF, MINAR1, MIPOL1, MISP, MKI67, MKRN1, MKRN3, MLST8, MME, MMP1, MMP10, MMP11, MMP12, MMP13, MMP14, MMP2, MMP21, MMP28, MMP3, MMP7, MMP8, MOK, MOS, MPO, MRE11, MRPS10, MRPS17, MRPS28, MRS2, MSH2, MSH6, MSI1, MSI2, MSLN, MST1R, MSTN, MT-CO3, MT-ND1, MT-ND2, MT-ND5, MT2A, MTA1, MTA2, MTDH, MTERF1, MTHFD1, MTM1, MTMR3, MTMR9, MTOR, MTR, MTRR, MTSS1, MTUS1, MTX3, MUC1, MUC16, MUC17, MUC2, MUC4, MUC5AC, MUC6, MUS81, MUTYH, MVP, MYC, MYCL, MYCT1, MYD88, MYEOV, MYH1, MYH9, MYLK, MYLK2, MYO1A, MYO5B, MYT1L, MZB1, NAIF1, NANOG, NAT1, NAT2, NBN, NDC80, NDRG1, NDRG2, NDUFA13, NDUFS4, NEDD1, NEDD4, NEDD4L, NEDD9, NEIL1, NEIL2, NELFB, NET1, NEU4, NF1, NFE2L2, NFKB1, NFKBIA, NGFR, NHERF1, NLRP3, NME1, NOC3L, NOD1, NOD2, NOP53, NOS2, NOS3, NOTCH1, NOTCH2, NOXO1, NPC1L1, NPM1, NPM2, NQO1, NQO2, NR0B2, NR4A1, NR4A2, NR5A2, NRDC, NRP2, NSD2, NSMCE4A, NTHL1, NTN1, NTRK2, NUCLEOLIN, NUF2, NUFIP2, NUGGC, OCLN, OGG1, OLAH, OLFM4, OPCML, OR11L1, OR2T4, OR51E1, OR52B4, OR52N5, OR5H1, OR6N2, OR7C1, OSBPL3, OSR1, OXT, P4HA1, PAGE4, PAK1, PAK2, PAK4, PAK5, PALB2, PARK7, PARP1, PARP14, PARP4, PARP6, PAX5, PAX6, PBLD, PC, PCBP2, PCDH10, PCDH17, PCDH8, PCGF2, PCNA, PDAP1, PDCD4, PDCD5, PDCD6, PDE1A, PDE3B, PDGFB, PDGFRA, PDGFRB, PDHA2, PDIA3, PDK1, PDLIM7, PDS5B, PDSS2, PDX1, PEBP1, PER1, PER2, PEX1, PFKFB3, PFKFB4, PGA3, PGAP3, PGBD1, PGC, PHACTR4, PHB1, PHF10, PHLPP1, PIAS1, PIEZO1, PIGR, PIK3CA, PIK3CG, PIK3R1, PIK3R3, PIM1, PINX1, PIP5KL1, PITX1, PIWIL1, PKD1, PKD2, PKLR, PKP3, PLA2G12B, PLA2G2A, PLA2G4A, PLAU, PLAUR, PLCD1, PLCE1, PLCG1, PLCG2, PLCL1, PLEC, PLK1, PLXNA1, PML, PNKD, POLB, POLR1H, PON2, PON3, POPDC1, POPDC3, POSTN, POT1, POTED, POU2F1, POU5F1, PPA1, PPARD, PPARG, PPIC, PPIE, PPM1D, PPME1, PPP1R13L, PPP1R14D, PPP1R1B, PPP1R9A, PPP2R5E, PRAG1, PRAME, PRDM2, PRDX2, PRDX6, PREX2, PRKAA1, PRKCA, PRKCH, PRKCI, PRKD1, PRKD2, PRKDC, PRKG2, PRKN, PRMT5, PRMT6, PRNP, PROM1, PROSER2, PROZ, PRR11, PRR13, PRR19, PRRC1, PRXL2A, PSCA, PSENEN, PSMD10, PSME2, PTBP3, PTCD1, PTCH1, PTGDR, PTGDR2, PTGER2, PTGER4, PTGR2, PTGS1, PTK2, PTN, PTP4A3, PTPN1, PTPN11, PTPN13, PTPRA, PTPRCAP, PTPRG, PTPRO, PTPRT, PTPRZ1, PXDNL, PXN, PYCARD, RAB23, RAC1, RACK1, RAD50, RAD51, RAPGEF1, RARB, RARG, RARRES1, RARRES2, RASAL1, RASGRF1, RASSF1, RASSF10, RASSF2, RASSF6, RB1, RBIS, RBM27, RBM43, RBM45, RBM6, RBP2, RBPJ, RDX, RECK, RECQL4, REEP5, REG1A, REG4, RELA, RET, RETNLB, RFC3, RGS12, RGS5, RHO, RHOA, RHOB, RHOBTB2, RHOC, RIC3, RIMBP2, RIMS2, RIN1, RIOX2, RNASE1, RND3, RNF180, RNF43, RNH1, ROBO1, ROBO2, ROCK1, RORC, RPL11, RPL15, RPL22, RPL23, RPL6, RPL7, RPRM, RPS12, RPS13, RPS27, RPS6KB2, RPSA, RPTOR, RRAS2, RRM1, RRM2, RTKN, RUNX1, RXRA, S100A11, S100A2, S100A4, S100A6, S100A8, S100A9, S100P, SALL4, SAMD9, SAPCD2, SAT1, SATB1, SCAF1, SCAF4, SCGB3A1, SCN11A, SCRN1, SCUBE1, SDC1, SDHB, SDHC, SDHD, SDK1, SEC11A, SEC31A, SEC61G, SEC63, SELE, SELENBP1, SELENOS, SELL, SEMA3B, SEMA4C, SEMA5A, SEMA6D, SERP2, SERPINA1, SERPINA10, SERPINB5, SERPINE1, SERPINH1, SETD1B, SFMBT1, SFN, SFRP1, SFRP2, SFRP5, SGCE, SGO1, SGO2, SH3GLB1, SHBG, SHH, SHMT1, SIAH1, SIRT1, SIRT3, SIX1, SKI, SLC12A2, SLC15A1, SLC16A3, SLC16A4, SLC16A9, SLC18A2, SLC19A1, SLC19A3, SLC22A5, SLC23A1, SLC23A2, SLC25A13, SLC2A1, SLC2A10, SLC35F5, SLC38A1, SLC4A1, SLC4A11, SLC4A2, SLC5A6, SLC6A8, SLC7A5, SLIT2, SLPI, SMAD2, SMAD3, SMAD4, SMAD7, SMAP1, SMARCC2, SMC2, SMO, SMOX, SMPD1, SNAI1, SNAI2, SNCA, SNTA1, SNTB1, SNX25, SOCS1, SOCS3, SOCS4, SOCS6, SOD1, SOD2, SOHLH2, SOSTDC1, SOX11, SOX17, SOX18, SOX2, SOX21, SOX4, SOX7, SOX9, SP1, SP2, SP4, SPACA1, SPAG16, SPARC, SPARCL1, SPART, SPDYC, SPHK1, SPINK1, SPINT2, SPP1, SPTA1, SRC, SRCAP, SRI, SRPX2, SSH1, SSH2, SST, SSTR1, SSTR2, SSTR3, ST3GAL1, ST3GAL4, ST3GAL6, ST6GAL1, ST6GALNAC1, STARD3, STAT1, STC1, STC2, STK11, STK31, STMN1, STMN2, STOML2, STRAP, STUB1, SUGT1, SULF1, SULT1A1, SUMO1, SUN1, SUPT3H, SUV39H1, SYNE1, SYNGR1, SYNJ2, SYT1, TAC1, TACC1, TBC1D23, TBX21, TCEA3, TCEAL7, TCF4, TCF7L2, TCN2, TEAD2, TEK, TERF1, TERF2, TERT, TES, TET1, TFAM, TFAP2A, TFF1, TFF2, TFF3, TFPI2, TGFA, TGFB3, TGFBR1, TGFBR2, TH, THBS1, THRB, THSD7A, THSD7B, THY1, TIAM1, TIGD5, TIMD4, TIMP1, TIMP2, TIMP3, TINF2, TKTL1, TLDC2, TLR2, TLR4, TLR5, TLR9, TMBIM4, TMEFF2, TMEM140, TMEM8B, TMEM97, TMPRSS2, TMPRSS4, TMSB4X, TNFAIP2, TNFAIP8, TNFRSF10A, TNFRSF10B, TNFRSF12A, TNFRSF14, TNFRSF1A, TNFRSF6B, TNFSF10, TNFSF11, TNK2, TNKS, TNKS2, TNS4, TOB1, TOMM20, TOP2A, TOP2B, TOR4A, TOX3, TOX4, TP53BP1, TP53BP2, TP53I11, TP53INP1, TP63, TP73, TPD52L1, TPST1, TRAK1, TRAPPC8, TRIB3, TRIM28, TRIM29, TRIM31, TRNT1, TRPC6, TRPM7, TRRAP, TSPYL5, TTC14, TTK, TTN, TUBB2A, TUBB3, TUSC1, TWIST1, TXN, TXNDC5, TXNIP, TXNL1, TXNRD2, TYMP, UBD, UBR5, UCHL1, UCN, UGT1A1, UGT1A7, UMPS, UPF3A, URGCP, USO1, UVRAG, VANGL1, VANGL2, VASH1, VASH2, VASP, VAV3, VCAM1, VCAN, VCL, VEGFC, VEGFD, VEZT, VGLL4, VIM, VLDLR, VPS13A, VPS35, VPS50, VSIG1, VTCN1, VWA8, VWCE, WASF2, WASF3, WDR62, WNT1, WNT2, WNT2B, WNT5A, WNT8B, WNT9A, WWOX, XAF1, XDH, XIRP2, XPA, XPC, XRCC2, XRCC3, XRCC4, XRCC5, XRCC6, YAP1, YBX1, YBX3, YEATS4, YES1, YWHAB, YWHAE, YWHAZ, YY1, ZBTB20, ZEB1, ZEB2, ZFHX3, ZFP3, ZFP82, ZFX, ZIC1, ZIC4, ZKSCAN1, ZMPSTE24, ZMYM4, ZMYND10, ZNF134, ZNF160, ZNF202, ZNF211, ZNF217, ZNF256, ZNF274, ZNF329, ZNF331, ZNF419, ZNF433, ZNF480, ZNF518B, ZNF529, ZNF544, ZNF559, ZNF570, ZNF583, ZNF615, ZNF671, ZNF703, ZNF75A, ZNF773, ZNF789, ZNF816, ZNF83, ZNF831, ZNF845, ZNRF3, ZSCAN25
Column: oncotarget-07-33983-s003.xls-Sheet1-GeneSymbol
Caption: rankings into a global ranking for all the candidate GC genes using order statistics (**Table S2**)

Paper: PMC5085132
